Paper: PMC6209299
Source: Rummagene, which extracts columns of genes from supplementary tables. Genes are given as human symbols even where the study used another organism, and not in the table's order.

Column: pone.0206431.s005.docx-0-GEN; pone.0206431.s006.docx-0-GEN; pone.0206431.s001.docx-0-Unnamed_0; pone.0206431.s004.docx-0-GEN; pone.0206431.s003.docx-0-Unnamed_0
Caption: in our population and in the general European population can be found in S4, **S5**  Association results for single markers at allelic model in female samples.(DOCX)  Click here for additional data file
Genes (6): DBH, DCDC2, DNAAF4, FOXP2, KIAA0319, MAOA

Column: pone.0206431.s002.docx-0-Unnamed_0
Caption: Com-vs-Ctr_Dys (p-values = 0.019/0.018, respectively, S1 Table). However, when filtering these data by gender (**S2**)  Association results for single markers at different genetic models in female samples.(DOCX)  Click here for additional data file
Genes (7): COMT, DBH, DCDC2, DNAAF4, FOXP2, KIAA0319, MAOA
